Gene lists read by software from the paper's tables and supplementary files (Rummagene). Names were converted to human gene symbols, whatever the organism studied; row order is not kept.

Genes (21): DNAJB9 C6 NPNT APOB CFHR5 APOA2 CXCL14 FN1 C7 MFGE8 TF C8B FGA C5 C9 MDK TTR C8A SPP2 AMBP CLU
Column: v319.xml-Table_2-Protein_gene_symbol

Genes (17): C3 HSPG2 PLG ALB MYH11 ACTA2 VTN YWHAG TPM1 COL4A4 H2BC1 APOE GATM ATP5F1A TAGLN ATP5F1B SFN
Column: v319.xml-Table_2-Protein_gene_symbol_1

Genes (23): HSPB1 YWHAB FLNA SERPINA1 H3C1 TPM2 MYL6 H4C1 LMNA COL1A1 COL3A1 H3-4 H1-4 VIM EEF1A1 APCS PRDX1 H3C13 YWHAQ COL1A2 COL4A3 APOA4 H2BC13
Column: v319.xml-Table_2-Protein_gene_symbol_2

Paper: PMC10922603
